Paper: PMC10087415
Gene lists read by software from the paper's tables and supplementary files (Rummagene). Names were converted to human gene symbols, whatever the organism studied; row order is not kept.

Column: MEN-23-233-s002.xlsx-Supplemental_Table_10-Supplemental_Table_10_Amino_acid_symbiosis-related_genes_involved_in_the_amino_acid_metabolism_of_Bactericera_cockerelli_based_on_KEGG_and_Blast
Caption: (BUSCOs) version 4.0.5 (Simão et al., 2015) was performed against the eukaryote_odb10 database (Table **S1**)  Tables S1–S11  Click here for additional data file
Genes (17): OAT, ASNS, CAD, DNMT1, ASPG, CBS, SERPINA1, CBL, BHMT, PAH, PYCR1, GPT, AHCY, PSAT1, ALDH18A1, CTH, ASL
